Paper: PMC3766266 (part 27 of 105)
Gene lists read by software from the paper's tables and supplementary files (Rummagene). Names were converted to human gene symbols, whatever the organism studied; row order is not kept.

Column: 1476-4598-12-70-S6.xlsx-c2_all_v3_1_symbols_7ARACNE_FAe-ENO2
Genes (1901): AAAS, ABCB6, ABCD4, ABCG5, ABHD14A, ABI1, ABI3, ACADM, ACADS, ACKR1, ACTB, ACTC1, ACTG2, ACY1, ADAM17, ADAM8, ADAMTS2, ADAMTS6, ADAR, ADCY4, ADCY9, ADD2, ADD3, ADGRE1, ADGRG1, ADK, ADM, ADNP, ADORA2A, ADORA2B, ADRA1B, AEBP1, AFF3, AFF4, AGER, AGFG1, AGTR2, AGXT, AHCYL2, AHDC1, AHNAK, AHNAK2, AIFM2, AIP, AJM1, AK2, AKAP10, AKAP5, AKR1B10, AKR1C2, AKR7A3, AKT1, AKT1S1, AKT3, ALAS1, ALDH1A1, ALDH2, ALDH3A1, ALDH3B1, ALDH6A1, ALDH7A1, ALDOB, ALDOC, ALG9, ALOX12, ALPK2, AMN, AMY1A, AMY2A, ANGPT1, ANGPTL3, ANGPTL4, ANKRD1, ANKRD11, ANLN, ANXA2, AP2B1, AP3D1, AP3M1, AP3M2, APAF1, APC, APLNR, APOA1, APOBEC3B, APOC2, APOD, APOE, APOF, APPL1, AQP5, AQR, ARAF, ARAP2, ARC, ARFGEF3, ARG1, ARHGAP1, ARHGAP26, ARHGAP5, ARHGAP9, ARHGDIB, ARHGEF17, ARL4C, ARPP19, ARPP21, ARRB2, ARX, ASAP1, ASB13, ASCL1, ASIC1, ASNS, ATAD1, ATF2, ATF3, ATF4, ATM, ATP1A1, ATP1B3, ATP2B1, ATP4A, ATP5F1E, ATP5PO, ATP6V0B, ATP6V1C2, ATP6V1F, ATP6V1H, ATP7A, ATP8A1, ATR, ATRX, ATXN1, ATXN2, ATXN7L2, AURKA, AURKB, AUTS2, AXL, AZI2, B2M, B3GAT1, B4GALT1, B4GALT2, BACE2, BAD, BAIAP2L1, BAMBI, BARD1, BASP1, BAZ2B, BBC3, BCKDHA, BCL2, BCL2L2, BCL6, BEX3, BICD2, BIRC2, BLM, BMERB1, BMX, BNIP3, BORCS8, BPGM, BPHL, BPIFB1, BRD8, BTG1, BTG2, BTK, BZW2, C10orf90, C1QB, C1QTNF4, C1orf210, C22orf39, C2orf68, C3, C3orf70, C4B, C5AR1, C5AR2, C6orf58, C9orf40, CA1, CA12, CA3, CAB39, CALB2, CALCOCO1, CALCRL, CALD1, CALM3, CAMK2A, CAMK2B, CAMK4, CAND2, CAP1, CAPN1, CAPN8, CAPNS2, CARHSP1, CASK, CASP1, CASP3, CASP8, CAV2, CAVIN2, CBL, CBLB, CBR3, CBX4, CCBE1, CCDC34, CCDC88A, CCDC92, CCL1, CCL17, CCL18, CCL2, CCL20, CCL21, CCL7, CCL8, CCN1, CCN2, CCNA1, CCNB1, CCNB2, CCND1, CCND2, CCNF, CCNG1, CCNG2, CCNL2, CCNT1, CCR1, CCRL2, CCT4, CD160, CD24, CD244, CD37, CD40, CD44, CD46, CD53, CD58, CD6, CD72, CD83, CD9, CDC23, CDC25A, CDC37L1, CDC42EP3, CDC45, CDC6, CDCA5, CDH1, CDH24, CDH3, CDH8, CDIP1, CDIPT, CDK2, CDK2AP2, CDK4, CDK5R1, CDK9, CDKN1A, CDKN3, CDR2, CDR2L, CDS1, CDS2, CDT1, CDYL2, CENPC, CENPH, CENPM, CENPN, CEP112, CEP170B, CEPT1, CES1, CFAP20, CFAP410, CFHR1, CFHR2, CFI, CFLAR, CGAS, CGREF1, CHAF1A, CHCHD10, CHD4, CHD5, CHD7, CHEK1, CHEK2, CHIC2, CHKA, CHMP1A, CHMP1B, CHMP2B, CHN1, CHPT1, CHRM3, CHST1, CHST7, CHUK, CIITA, CILP, CIRBP, CIT, CITED2, CKAP4, CKLF, CKS2, CLCN3, CLDN10, CLDN11, CLDN7, CLEC11A, CLEC2B, CLEC3B, CLEC4A, CLGN, CLIC2, CLIC3, CLK1, CLSTN1, CLTB, CMC4, CMPK2, CMTM3, CMTM6, CNIH2, CNN1, CNR2, COASY, COG3, COL11A1, COL14A1, COL15A1, COL1A1, COL1A2, COL28A1, COL2A1, COL5A1, COL5A2, COL6A2, COL6A3, COL9A2, COP1, COPA, COX5A, COX6B2, COX7A2, COX7C, CP, CPD, CPEB1, CPLX2, CPM, CPSF6, CRABP2, CRAT, CREB1, CREB3L1, CREM, CRIM1, CRIP1, CRIP2, CRISPLD1, CRLF1, CRLS1, CRMP1, CRYZ, CSF1, CSF1R, CSNK1A1, CSNK2B, CSTF2, CTNNA1, CTNNAL1, CTNNBL1, CTPS1, CTSK, CTSW, CUBN, CUL1, CX3CR1, CXCL13, CXCL14, CXCL2, CXCR4, CXXC1, CYB5A, CYBB, CYFIP2, CYP17A1, CYP1B1, CYP26B1, CYP39A1, CYP4A22, CYP4V2, CYP7B1, DAAM1, DAB2, DAGLB, DAPK1, DBF4, DBT, DCAF16, DCLK1, DCPS, DCTN1, DDB2, DDC, DDI2, DDIT3, DDIT4, DDOST, DDR2, DDX5, DDX60, DEFB131A, DEGS1, DESI1, DESI2, DGKD, DGUOK, DHFR, DHODH, DHX38, DHX9, DIDO1, DIS3, DKC1, DLX5, DMXL1, DNAJB5, DNAJB6, DNAJC12, DNAJC8, DNASE2, DNM2, DNM3, DNMT1, DNPEP, DNPH1, DNTTIP2, DPCD, DPEP1, DPM1, DPT, DPY19L1, DPYSL2, DPYSL5, DRAM1, DSC2, DTL, DUSP1, DUSP14, DUSP18, DUSP26, DUSP4, DUSP5, DUSP6, DYNC1LI1, DYNC1LI2, DYNLRB1, DYRK2, E2F1, E2F3, E2F8, EBF1, ECH1, ECHDC2, ECSIT, EDEM2, EDN1, EDN2, EEPD1, EFEMP1, EFEMP2, EFNA5, EFNB1, EFTUD2, EGFR, EGR2, EGR3, EHD1, EHD2, EHD3, EI24, EIF2AK2, EIF2AK3, EIF2S1, EIF3A, EIF3B, EIF3F, EIF3M, EIF4A3, EIF4B, EIF4E3, EIF4H, ELANE, ELF1, ELF3, ELK3, ELMO1, EMB, EMC10, EMC8, EMCN, EMP1, EMP3, ENO3, ENPP1, ENPP5, ENTPD1, EP300, EPDR1, EPHA2, EPPIN, EPPK1, ERBB2, ERCC1, ERG28, ERI3, ERO1A, ETV4, EVI2A, EXOSC3, EXOSC7, EYA2, EZR, F11R, F2RL1, F3, FABP7, FAM117A, FAM161A, FAM163B, FAM216A, FAM222A, FAM234B, FAM3D, FANCI, FANCL, FAS, FASTK, FAXDC2, FBP1, FBXO4, FCER1G, FCGR2B, FCMR, FDFT1, FDPS, FEN1, FETUB, FGA, FGD3, FGF1, FGF17, FGF18, FGF20, FGF22, FH, FIGNL1, FKBP11, FKBP14, FKBP4, FLT1, FMO3, FMOD, FNDC3A, FNDC4, FOLR1, FOS, FOSB, FOXC1, FOXF1, FOXN3, FOXO3, FREM2, FRS2, FXYD3, FXYD5, FXYD6, FYB2, FYN, FZD5, FZD9, G0S2, G3BP1, G6PC1, GAB1, GAB2, GABBR1, GABRA4, GABRA6, GAD1, GADD45B, GADD45G, GAGE6, GALE, GALNS, GANAB, GAPDH, GAS7, GATA2, GATA3, GATA5, GATD3, GATM, GCLM, GDA, GDF5, GDPD5, GEMIN2, GEMIN5, GFER, GFPT1, GGA1, GGCT, GGH, GHR, GIMAP4, GJA4, GK, GLMN, GLP1R, GMPPB, GMPS, GNA14, GNAI1, GNAO1, GNAS, GNG10, GNG12, GNG13, GNG2, GNL1, GNL3, GOLPH3, GOLPH3L, GOSR2, GPAM, GPC3, GPCPD1, GPD1, GPI, GPLD1, GPR171, GPR183, GPR27, GPRC5A, GPRC6A, GPT2, GRAP2, GRB10, GRB2, GREB1, GRHL2, GRN, GSAP, GSK3A, GSPT1, GSTA3, GSTK1, GSTM3, GSTM5, GTF2B, GTF2E1, GTF2F2, GTF2H1, GTF2H2, GTF2H4, GTPBP2, GTSE1, GUCA1A, GULP1, GYG2, H1-10, H2AC14, H2AC18, H2AC19, H2AC6, H2AZ2, H2BC14, H2BC21, H3C11, H4C2, H4C9, HAAO, HAPLN1, HAS2, HAUS2, HAUS3, HBB, HBD, HCFC1R1, HCK, HCLS1, HDAC2, HDAC3, HDAC9, HDLBP, HEBP1, HERPUD2, HES1, HES5, HES6, HGF, HIC2, HIF3A, HIKESHI, HIPK1, HJURP, HJV, HLA-A, HLA-DOB, HLA-DQB1, HLA-DRB1, HLA-DRB3, HLA-DRB5, HLA-E, HLA-F, HMGB2, HMGCS1, HMHB1, HMOX1, HNRNPA1, HNRNPH1, HNRNPK, HNRNPR, HOOK3, HOXA10, HOXA11, HOXA3, HOXA9, HOXB2, HOXB6, HOXB9, HOXD13, HPGDS, HPRT1, HRAS, HS6ST2, HSD17B4, HSDL2, HSF2, HSP90AA1, HSP90B1, HSPA13, HSPA1B, HSPA5, HSPB1, HTR1B, HTR2C, IARS1, ICAM2, ID3, IDNK, IER2, IFFO1, IFI27L2, IFI35, IFI44, IFI6, IFIT2, IFITM1, IFITM2, IFNA1, IFNA5, IFNG, IFNGR2, IFRD1, IFT88, IGF1, IGF2BP3, IGFBP5, IGIP, IKBKG, IKZF1, IKZF3, IL10, IL10RA, IL17RB, IL18, IL18R1, IL1B, IL1R1, IL2, IL33, IL36A, IL4, IL6, IL6ST, ILK, ILRUN, INAVA, INPP5F, INSIG1, IP6K1, IPO4, IPPK, IQGAP1, IRAG2, IRAK1, IREB2, IRF3, IRF7, IRS2, ISG15, ISG20, ISLR, ISYNA1, ITGA2B, ITGA4, ITGA7, ITGAV, ITGB1, ITGB2, ITGB4, ITGB5, ITGB7, ITK, ITM2A, ITM2C, ITPKB, ITPR3, ITSN1, IVNS1ABP, JADE2, JAK1, JAK2, JMJD7-PLA2G4B, JMY, JUND, KANK1, KAT2B, KCNA4, KCNB2, KCND3, KCNH2, KCNJ6, KCNK1, KCNMA1, KDELR3, KDM1A, KDM6A, KDM7A, KHDC1L, KHDC4, KIAA0408, KIF14, KIF18A, KIF20A, KIF22, KIF24, KIF26A, KIF2C, KIF4A, KLC1, KLC3, KLF2, KLF6, KLHDC7B, KLHL21, KLHL29, KLK5, KLK6, KLRC2, KPNA2, KPNA3, KPNA5, KRAS, KREMEN1, KRT28, KRT38, KRT7, KRT71, KRT76, L2HGDH, LAIR2, LAMA1, LAMA4, LAMB1, LAMC1, LAMP3, LANCL2, LASP1, LAT, LATS2, LCMT2, LCN15, LCN2, LCP1, LDHA, LDOC1, LECT2, LEMD3, LEPR, LGALS3, LGALS9, LGMN, LHFPL2, LHFPL6, LIF, LILRB1, LIMA1, LIMCH1, LIMK1, LIMS1, LIN54, LIPC, LOC728392, LOXL2, LOXL4, LPAR5, LPIN1, LPL, LRATD1, LRRC2, LRRC59, LRRFIP1, LSM2, LSM3, LTA, LTBP2, LTBP4, LUC7L3, LUM, LXN, LY6E, LY6K, LYPLA1, LYVE1, M6PR, MACF1, MAD2L1, MAF, MAG, MAGEA3, MALL, MAML3, MAN2A2, MAN2B1, MAP1B, MAP2K1, MAP2K3, MAP3K1, MAP3K20, MAP3K5, MAP3K7, MAP3K8, MAP4, MAP4K4, MAP6, MAPK1, MAPK14, MAPK3, MAPK4, MAPK9, MAPKAPK3, MARCHF6, MARCKS, MAT2A, MATR3, MBD4, MBOAT2, MBP, MCEE, MCM3, MCM5, MCM7, MDC1, MDM2, MED31, MEF2C, MEIS1, MERTK, MET, METTL9, MFF, MFGE8, MGAT2, MGLL, MICAL2, MICALL2, MISP, MITF, MLLT1, MLLT10, MMP2, MMP9, MN1, MORC2, MOS, MPDU1, MRE11, MRGPRG, MRPL28, MRPL50, MRPL51, MRPS12, MRPS33, MSC, MST1R, MSX1, MT-ND1, MT1X, MTAP, MTERF2, MTHFD1, MTHFD1L, MTMR1, MTMR11, MTMR2, MTOR, MTTP, MTUS1, MUC4, MUTYH, MX2, MXI1, MXRA5, MYB, MYBL1, MYC, MYCN, MYH1, MYH10, MYH11, MYH14, MYH2, MYH3, MYH8, MYL4, MYL5, MYL9, MYLIP, MYO10, MYO1C, MYO7A, MYO9B, NACC1, NACC2, NAGK, NANS, NAP1L1, NBN, NCF2, NCK2, NCKAP5, NCOA3, NCOA4, NCOA7, NCOR2, NCS1, NDC80, NDN, NDRG1, NDRG2, NDUFA1, NDUFA2, NDUFA7, NDUFAB1, NDUFB1, NDUFB4, NDUFB5, NDUFC1, NDUFS4, NEK2, NEK4, NETO1, NFATC1, NFATC3, NFE2L2, NFIA, NFIC, NFIL3, NFIX, NFKBIA, NFKBIE, NFKBIL1, NIBAN1, NKD1, NLN, NLRP6, NMT1, NOA1, NOP2, NOS1, NOTCH1, NOXO1, NPAP1, NPAS3, NPR3, NPTN, NPTX2, NR3C1, NR4A1, NR4A3, NR5A1, NRAS, NRCAM, NRP1, NRTN, NSD1, NSF, NT5DC1, NTAN1, NTRK2, NTSR1, NUBP2, NUCB2, NUCLEOLIN, NUDC, NUP188, NUP214, NUPR1, NUSAP1, NUTM2F, OGFRL1, OGT, OPTC, OR10X1, OR2T34, ORC4, OS9, OSM, OSMR, OTUB1, OTUD1, OXSM, P3H2, P3H3, PAGR1, PAICS, PAK2, PAK5, PALD1, PALM2AKAP2, PAM, PAMR1, PAOX, PAPSS2, PAQR6, PARG, PARP1, PARVB, PBX1, PCDH15, PCDH7, PCDH8, PCDHB5, PCK1, PCK2, PCM1, PCSK6, PDCD11, PDCD4, PDE10A, PDE3A, PDE4B, PDE6G, PDE7B, PDE8B, PDE9A, PDGFA, PDGFB, PDGFC, PDGFRA, PDGFRB, PDGFRL, PDHX, PDIA4, PDIA6, PDK4, PDLIM5, PDP2, PDPK1, PDSS1, PDZK1IP1, PEA15, PEBP1, PEG10, PEX5, PGF, PGLYRP1, PGR, PHF20L1, PHGDH, PHKA2, PHLDA1, PHLDA2, PHLDB1, PHLPP1, PIAS1, PIK3CB, PIK3CD, PIK3CG, PIK3R1, PIK3R2, PIK3R3, PIM1, PIP5K1A, PIWIL1, PKIG, PKLR, PLA2G4A, PLA2G5, PLA2G7, PLA2R1, PLAAT3, PLAAT4, PLAT, PLCB1, PLCB2, PLCXD1, PLD1, PLD2, PLD3, PLD4, PLEK2, PLEKHB1, PLEKHF2, PLEKHG6, PLEKHH1, PLIN1, PLK1, PLK2, PLLP, PLN, PLOD2, PLPP1, PLPP3, PLS3, PLSCR1, PLTP, PLXNB2, PMAIP1, PML, PNOC, PNP, PNPLA8, POFUT1, POLA1, POLB, POLD1, POLE, POLR1F, POLR2B, POLR2C, POLR2G, POLR2L, POLR3C, POMT1, POSTN, POU2F1, POU2F3, PPARG, PPIF, PPM1A, PPP1R15A, PPP1R18, PPP1R1A, PPP1R3F, PPP1R9B, PPP2CA, PPP2R1A, PPP2R5C, PPP2R5D, PPP5C, PRAME, PRC1, PRDM10, PRDX1, PRELID2, PRIM1, PRKACA, PRKACB, PRKAG3, PRKAR1A, PRKAR1B, PRKAR2B, PRKCA, PRKCE, PRKCH, PRKCZ, PRKG1, PRKG2, PRLR, PRM1, PRMT3, PRODH, PRODH2, PROM1, PROM2, PRP4K, PRPF3, PRPF6, PRR5L, PRRX1, PRTN3, PRUNE2, PRX, PSD, PSEN1, PSENEN, PSG1, PSIP1, PSMA3, PSMA5, PSMB1, PSMB10, PSMB2, PSMB3, PSMB4, PSMB6, PSMB7, PSMB8, PSMB9, PSMC3, PSMC4, PSMD1, PSMD10, PSMD11, PSMD12, PSMD13, PSMD2, PSMD5, PSMD7, PSMD9, PSME1, PSME2, PSMG4, PSTPIP2, PTGDS, PTGER2, PTGES3, PTGR1, PTGR2, PTGS1, PTGS2, PTHLH, PTMA, PTP4A3, PTPN1, PTPRC, PTPRE, PTPRF, PTPRK, PTPRZ1, PTTG1, PURA, PVR, PXDN, PXMP2, PXT1, QSOX1, RAB11A, RAB18, RAB27A, RAB3D, RAB8A, RAB9A, RABEPK, RAC1, RAD51AP1, RAD51C, RAD9A, RAF1, RALA, RALGDS, RAN, RANBP6, RANGAP1, RAP1A, RAP1GAP, RAP1GAP2, RARB, RASGRP2, RASSF5, RBBP7, RBBP8, RBM24, RBM38, RBM6, RBMS3, RBMX, RBP7, RBPMS, RBPMS2, RCC2, RCN1, RDH16, RECK, REG1B, RELN, REM1, RERE, RFC2, RFC4, RFTN1, RGS1, RGS2, RGS20, RHBDL2, RHOB, RHOBTB1, RHOC, RHOQ, RHOXF2, RIGI, RIOX2, RIT1, RLF, RMI1, RMP64, RNASE1, RNASEH2A, RNF113A, RNF125, RNF144B, RNF19B, RNF32, RNF6, RPA2, RPL10, RPL12, RPL13, RPL14, RPL19, RPL22, RPL24, RPL26L1, RPL27A, RPL28, RPL30, RPL32, RPL5, RPL8, RPL9, RPN2, RPP40, RPS12, RPS20, RPS23, RPS27A, RPS28, RPS3, RPS3A, RPS4Y1, RPS5, RPS6KB1, RRAS2, RREB1, RRM2, RRM2B, RRN3, RRP12, RRP15, RSL1D1, RSRP1, RSU1, RTN4, RTN4RL1, RUBCNL, RUNX2, RUVBL1, S100A1, S100A11, S100A12, S100A14, S100A16, S100A8, S1PR1, SAA1, SAMD11, SAMD9L, SAMHD1, SAP30, SAP30BP, SAR1B, SBF2, SCAMP5, SCG5, SCPEP1, SDC1, SDC2, SDHD, SDS, SEC16A, SEC24B, SEC31A, SEC62, SEL1L3, SELENOH, SEMA3B, SENP5, SEPTIN4, SEPTIN9, SERPINA1, SERPINB10, SERPINB5, SERPINE1, SERPINF2, SESN2, SGF29, SGK1, SGO2, SGPL1, SH2B1, SH2B3, SH2D1A, SH2D2A, SH2D4A, SH3BGRL3, SH3GL2, SH3YL1, SHANK2, SHC1, SHMT2, SIDT1, SIGLEC8, SIGMAR1, SIK1, SIL1, SIPA1, SIRT5, SKA2, SKIL, SKP1, SLC11A1, SLC12A2, SLC12A5, SLC12A6, SLC15A2, SLC19A1, SLC19A2, SLC22A1, SLC22A12, SLC22A5, SLC23A2, SLC25A3, SLC25A36, SLC25A47, SLC25A51, SLC25A6, SLC27A1, SLC27A2, SLC2A12, SLC2A2, SLC38A1, SLC38A2, SLC39A14, SLC39A6, SLC39A8, SLC43A1, SLC44A1, SLC44A5, SLC46A3, SLC4A5, SLC5A5, SLC6A11, SLC6A2, SLC6A6, SLC71A1, SLC7A1, SLC7A11, SLC7A2, SLC7A5, SLC7A8, SMAD3, SMARCD3, SMC1A, SMC3, SMC4, SMPD4, SMURF2, SMYD3, SNAI2, SNAP29, SNAPC2, SND1, SNRPN, SNX1, SNX5, SOBP, SOCS1, SOCS2, SOCS3, SOD1, SOHLH2, SORD, SORL1, SORT1, SOS1, SOST, SOWAHA, SOX4, SP100, SP3, SPAG16, SPMIP4, SPMIP9, SPOCK2, SPOP, SPP1, SPTLC1, SQSTM1, SRA1, SRD5A3, SREBF2, SRP68, SRPK1, SRRM4, SRSF1, SRSF11, SRSF3, SRSF4, SRSF6, SRSF9, SSBP2, SSR1, ST3GAL1, ST3GAL5, ST6GAL1, ST6GALNAC3, ST6GALNAC5, STAM, STAT1, STAT5A, STAT6, STC2, STMN2, STRADA, STX16, SUCLA2, SULF2, SULT1C2, SURF1, SUV39H1, SV2B, SWI5, SWT1, SYCE1, SYDE1, SYNGR3, SYT9, SYTL3, SYTL5, TACC2, TACSTD2, TAF1, TAF1D, TAF4, TAF5, TAF6L, TAP2, TARS1, TAS2R20, TBC1D10C, TBP, TBR1, TBX21, TBXA2R, TCAIM, TCEAL2, TCF25, TCF4, TCF7L1, TCF7L2, TCHH, TCIRG1, TCN2, TCP11L2, TEAD4, TESPA1, TEX19, TFAM, TFAP2C, TFB2M, TFDP1, TFF1, TFF3, TFRC, TGFB1, TGFBI, TGFBR1, TGM2, THAP11, THEM6, THUMPD3, TIGAR, TIMM17A, TIMP4, TINF2, TIPIN, TKTL1, TLCD4, TLNRD1, TLR3, TM4SF1, TM7SF2, TMCC1, TMED10, TMEFF1, TMEM147, TMEM204, TMEM231, TMEM26, TMEM37, TMEM43, TMEM44, TMEM45A, TMEM88, TMPO, TMTC4, TMX1, TMX4, TNFAIP2, TNFAIP3, TNFRSF10C, TNFRSF11B, TNFRSF12A, TNFRSF17, TNFRSF1B, TNFRSF21, TNFSF12, TNFSF13, TNFSF13B, TNFSF14, TNKS, TNNI1, TNPO1, TNRC6A, TOMM22, TOMM70, TOP1, TOP6BL, TOR3A, TOX, TOX3, TP53, TP53I11, TP53TG5, TP63, TPBG, TPD52L1, TPP2, TPSD1, TPX2, TRABD, TRAF3, TRAF6, TRAK1, TRAPPC2L, TRIB2, TRIB3, TRIM22, TRIM28, TRIM29, TRIM3, TRIM45, TRIML2, TRMT1L, TRPC1, TSC22D2, TSHZ3, TSPAN1, TSPAN13, TSPAN9, TSPYL1, TTBK1, TTC17, TTR, TUBA4A, TUBB2A, TUBB3, TUSC1, TUSC2, TXN, TXNDC5, TXNIP, TYMS, TYRP1, TYSND1, UBAP2L, UBE2C, UBE2D3, UBE2G1, UBE2G2, UBE2I, UBE2Q2, UBE2S, UBE2T, UBFD1, UBQLN2, UBR2, UBXN6, UCHL1, UCHL5, UFD1, UFM1, UGCG, UGT1A5, UGT1A6, UGT1A7, UGT1A8, UGT2A1, ULK1, UMPS, USP15, USP31, USP32, UST, VAMP3, VAMP7, VAMP8, VASN, VAV1, VAV2, VCAM1, VCL, VDR, VEGFA, VIL1, VIPAS39, VOPP1, VSNL1, VWA2, VWA5A, VXN, WAS, WBP4, WDCP, WDR33, WDR41, WDR45, WDR45B, WEE1, WFDC2, WIPF2, WLS, WNT10B, WWC1, WWTR1, XPO1, XRCC1, XRRA1, YBX1, YBX3, YIPF4, YWHAZ, ZBTB1, ZBTB14, ZBTB16, ZBTB45, ZCCHC9, ZFHX4, ZFP3, ZFP36, ZFP36L1, ZFP36L2, ZFP64, ZFTRAF1, ZFX, ZG16, ZIK1, ZKSCAN3, ZMAT3, ZMIZ1, ZMYM2, ZMYND11, ZNF112, ZNF134, ZNF148, ZNF211, ZNF248, ZNF316, ZNF565, ZNF569, ZNF577, ZNF606, ZNF607, ZNF623, ZNF710, ZNF80, ZNF804A, ZWINT, ZXDC

Column: 1476-4598-12-70-S6.xlsx-c2_all_v3_1_symbols_7ARACNE_FAe-PGAM4
Genes (1894): A2M, ABCB4, ABCC2, ABCC4, ABCG8, ABI1, ABTB3, ACACA, ACD, ACO1, ACOT7, ACP3, ACSL1, ACSL4, ACSL6, ACTG1, ACTN1, ACVR1B, ADAMDEC1, ADAMTS12, ADAMTS13, ADAMTSL1, ADARB1, ADAT1, ADCK5, ADCY4, ADCY8, ADGRE2, ADGRE3, ADIPOQ, ADRA1A, ADRA2A, ADRB2, ADRB3, AEBP1, AGBL5, AGFG1, AGPAT5, AGPS, AGRN, AGT, AGTPBP1, AGTR1, AHNAK2, AK4, AKAP9, AKR1B1, AKR1B10, AKR1C1, AKT3, AKTIP, ALAS1, ALCAM, ALDH1A1, ALDH3A1, ALOX15B, ALOX5, ALPL, AMBP, AMBRA1, AMD1, AMOTL1, ANAPC13, ANAPC7, ANK1, ANK3, ANKH, ANKLE2, ANKRD44, ANKRD49, ANO1, ANP32B, ANXA2, ANXA4, ANXA5, ANXA6, AP2A1, AP3D1, AP3M1, APH1A, APP, APPL2, AQP3, AQP7, AQR, ARAF, AREG, ARF3, ARHGAP11A, ARHGAP23, ARHGAP29, ARHGAP35, ARHGAP4, ARHGAP5, ARHGDIB, ARHGEF26, ARHGEF28, ARHGEF4, ARL2BP, ARL4A, ARMC10, ARPC4, ARRB2, ASAP1, ASMTL, ASPHD2, ASPM, ASS1, ATAD2, ATAT1, ATF4, ATOH8, ATOSA, ATP10A, ATP1A2, ATP2B4, ATP4B, ATP5F1B, ATP5MC3, ATP6AP1, ATP6AP2, ATP6V0A2, ATP6V0C, ATP6V0D2, ATP6V0E2, ATP6V1D, ATP6V1E1, ATP8A2, ATP8B4, ATXN7, AURKA, AXIN2, B2M, B3GALNT1, B3GALT5, B3GNT4, B3GNT9, B4GALNT2, BAD, BAG1, BAX, BAZ2A, BCAR1, BCAS1, BCL10, BCL11A, BCL2A1, BCL2L1, BCL2L13, BCL3, BCS1L, BEX4, BHLHE40, BHLHE41, BHMT, BIN1, BIRC5, BLOC1S6, BMAL2, BMF, BMP1, BMP4, BNIP2, BOLA1, BOP1, BRAF, BRCA1, BRCC3, BRSK2, BSG, BST2, BTAF1, BTC, BTG2, BTG3, BTN2A2, BUB1, BUB3, BZW2, C11orf96, C1QBP, C1QTNF3, C1orf21, C4A, C6orf141, C7orf25, C9orf78, CA11, CA12, CA2, CACNA2D2, CACYBP, CADM1, CALCA, CALCOCO2, CALD1, CALM1, CALM2, CALM3, CALML3, CAMK2D, CAMK4, CAND1, CAPRIN2, CAPZA2, CARD14, CARS1, CARS2, CASP1, CASP10, CASP5, CASP7, CASP9, CAT, CAV1, CBX3, CCDC186, CCDC27, CCDC33, CCDC7, CCDC80, CCL2, CCL21, CCL23, CCL4, CCL5, CCN1, CCN2, CCNA2, CCNB1, CCNB2, CCND1, CCNE1, CCNF, CCNL1, CCNT2, CCR2, CCR5, CCT3, CD180, CD1C, CD28, CD2AP, CD3D, CD55, CD5L, CD63, CD7, CD72, CD83, CDA, CDAN1, CDC123, CDC14B, CDC25A, CDC42, CDC42EP3, CDC6, CDH20, CDK1, CDK10, CDK2, CDK5R1, CDKAL1, CDKN1A, CDKN2A, CDKN2C, CDKN3, CDS2, CEBPG, CELSR1, CENPA, CENPC, CENPE, CENPF, CENPK, CENPN, CENPQ, CEP70, CERK, CFAP20, CFAP57, CFAP90, CFD, CFL2, CFP, CHI3L1, CHKA, CHPT1, CHRDL2, CHRM1, CHRM5, CHRNA9, CHST1, CHSY1, CISH, CKAP5, CKB, CLCA2, CLCF1, CLDN1, CLDN3, CLDN4, CLDN5, CLEC4A, CLEC4D, CLEC4M, CLEC5A, CLIC4, CLIC6, CLPB, CLSTN2, CLU, CMPK2, CMTM3, CNN3, CNTN1, COL17A1, COL1A1, COL1A2, COL3A1, COL4A2, COL4A3, COL4A5, COL5A1, COL5A2, COL6A1, COL8A1, COLEC12, COPB2, COQ10B, CORO2B, COX7A2L, COX7B, CP, CPA2, CPA5, CPAP, CPE, CPM, CPN2, CPSF1, CRABP1, CREB3L1, CREM, CRHR2, CRIM1, CRISP3, CRTAP, CRTC1, CRYAB, CSE1L, CSF1R, CSF2RA, CSK, CSRP1, CSTB, CSTF2, CT45A3, CTBP1, CTH, CTNNA1, CTNNAL1, CTNNB1, CTSB, CTSC, CTSH, CTSV, CTSW, CUL4B, CUL9, CWC15, CXADR, CXCL1, CXCL10, CXCL11, CXCL2, CXCL5, CYB5R3, CYBB, CYLD, CYP19A1, CYP1B1, CYP27B1, CYP2A6, CYP2C8, CYP2E1, CYP4F12, CYP4F2, CYRIA, CYSTM1, DAB2, DAG1, DALRD3, DAP3, DAZL, DCLK1, DCTN3, DDHD2, DDI2, DDIT4, DDX17, DDX18, DDX21, DDX24, DDX28, DDX39B, DDX54, DEFA1, DEFB4A, DENND4B, DENR, DFFA, DGKQ, DGUOK, DHFR, DHRS3, DHRS9, DHRSX, DHX9, DIXDC1, DKC1, DLG5, DNAJA1, DNAJB8, DNAJB9, DNAJC10, DNAJC6, DNASE1L3, DNM2, DNMBP, DOCK10, DOK4, DPEP1, DPT, DRAM1, DRG2, DSC2, DSCC1, DSP, DST, DTL, DTYMK, DUSP1, DUSP11, DYNLRB1, DYNLT3, DYRK2, E2F2, E2F3, E2F4, ECHS1, ECM1, ECM2, ECRG4, ECT2, EDC3, EDEM1, EFNB2, EFTUD2, EGR3, EGR4, EIF1, EIF2AK2, EIF2B2, EIF2S2, EIF3D, EIF4A1, EIF4EBP1, ELANE, ELAVL4, ELF3, ELK1, ELK4, ELOA, ELOVL3, ELOVL5, EMCN, EMILIN1, EMP2, EMP3, ENAH, ENDOU, ENO3, ENPEP, ENTPD6, EOGT, EP300, EPAS1, EPB41L1, EPB41L4B, EPB42, EPCAM, EPHB1, EPHX1, EPN1, EPOR, EPS8, ERICH5, ERVMER34-1, ESCO2, ESD, ESR1, ESYT2, ETF1, ETHE1, ETS1, ETV5, EVI2B, EVL, EXO1, EXOC7, EXOSC1, F11R, F13A1, F2, F2RL1, F2RL2, FA2H, FABP4, FABP5, FADS1, FAM110C, FAM133B, FAM171B, FAM25A, FASLG, FASN, FAT2, FBL, FBN2, FBRS, FBXL8, FBXO3, FBXO32, FBXW7, FCER1G, FCGR1A, FCGR2A, FCHSD2, FCN1, FEN1, FER, FERMT2, FEZ1, FFAR4, FGA, FGB, FGF2, FGF22, FGF7, FGFR1, FGFR4, FGR, FH, FHL2, FHOD1, FKBP11, FKBP1A, FKBP6, FLAD1, FLI1, FLNA, FLNC, FLOT1, FLT1, FN1, FNDC7, FOLH1, FOLR1, FOS, FOSL1, FOXA2, FOXD1, FOXL1, FOXM1, FOXN4, FOXO4, FRMD4B, FRS3, FSHB, FST, FSTL3, FSTL5, FUBP1, FUS, FUT8, FYN, FZD2, FZD5, FZD7, G0S2, GAB2, GABBR1, GABRB1, GABRE, GADD45A, GALNTL6, GALT, GART, GAS6, GATA3, GATAD2A, GBP2, GCLC, GCLM, GCNT1, GDF6, GEMIN5, GEN1, GFAP, GFPT1, GGA3, GGT6, GHR, GIMAP4, GINS1, GINS2, GJA4, GJB2, GLI1, GLI4, GLRX2, GLT1D1, GLUL, GMFG, GMPPB, GMPR2, GNAI1, GNAI3, GNB3, GNG10, GNG11, GNG8, GNL2, GOLIM4, GPAA1, GPAT4, GPC3, GPER1, GPI, GPM6B, GPR15LG, GPR61, GPRC5B, GPX2, GRB2, GRB7, GRHL1, GRIK5, GRIN2C, GRK2, GRK5, GRSF1, GSK3B, GSN, GSPT2, GSTA4, GSTM1, GTF2A2, GTF2E1, GTF2E2, GTF2H1, GTF2H3, GTF3C4, GTPBP4, GYS2, GZMA, H1-1, H2AC14, H2AC4, H2AC6, H2AX, H2AZ1, H2BC21, H3-3A, H3-4, H3C8, H4C14, H4C15, H4C2, H4C5, HAAO, HADH, HAGH, HAPLN1, HAS3, HAUS7, HBE1, HBP1, HBZ, HCST, HDAC4, HDC, HDGF, HDGFL3, HDLBP, HELZ2, HES1, HEXIM1, HEY1, HGD, HIGD2A, HIVEP3, HLA-C, HLA-DOB, HLA-DPA1, HLA-DPB1, HLA-DQB1, HLA-DRA, HLA-DRB1, HLA-DRB3, HLA-DRB5, HMGA1, HMGCR, HMGCS1, HMGN2, HNRNPH3, HNRNPL, HOMER3, HOXA7, HOXC11, HOXC12, HRAS, HSD17B10, HSF1, HSP90AA1, HSPA1A, HSPA5, HSPA8, HSPB1, HSPB3, HSPE1, HSPG2, HTR2A, HTR6, HVCN1, HYOU1, ICAM1, ID1, ID3, IDH3A, IDO1, IDUA, IER2, IER3, IER5, IFI16, IFIH1, IFIT3, IFNA14, IFT52, IFT74, IGF1, IGF1R, IGFBP2, IGFBP3, IGFBP6, IGFBP7, IGSF10, IKBKE, IKBKG, IKZF2, IKZF3, IL10RB, IL17RA, IL1A, IL1R1, IL1R2, IL1RN, IL3, IL4R, IL5, IL6ST, IL7R, ILF2, ILK, IMPA2, IMPACT, ING1, ING4, INHBA, INPP4B, INPPL1, INSL4, IP6K1, IQGAP1, IQGAP2, IRAG2, IRAK2, IRF6, IRF8, IRF9, IRS1, IRS4, ISCA1, ISG15, ISG20, ISM1, ITGA2, ITGA6, ITGA9, ITGAV, ITGB1, ITGB3, ITGB4, ITGB5, ITGB8, ITGBL1, ITPR1, ITPR2, ITPR3, JAK1, JKAMP, JMJD1C, JMJD6, JOSD1, JUNB, JUND, KAT2B, KAT6B, KATNB1, KCMF1, KCNE3, KCNF1, KCNJ9, KCNMA1, KCNN3, KCNN4, KCNV2, KDM3A, KHDRBS1, KIF11, KIF20B, KIF21A, KIF22, KIF2A, KIF4B, KIF6, KLF5, KLHL23, KLHL24, KLK11, KLK2, KLK5, KLRF1, KMT2A, KNSTRN, KPNA2, KPNA6, KRCC1, KRT14, KRT17, KRT18, KRT20, KRT5, KRT6A, KRT7, KRT8, KRT81, KYNU, LALBA, LAMA3, LAMB2, LAMC2, LAMP1, LAMP3, LAPTM5, LASP1, LAT, LBH, LBP, LBR, LCK, LDB1, LECT2, LEF1, LEMD1, LEP, LGALS1, LIMK1, LIMK2, LMO2, LOX, LPAR6, LPCAT1, LRP1, LRPPRC, LRRC37A3, LRRC59, LRRC72, LRRFIP1, LRRK1, LRRTM4, LSM14A, LSM14B, LSM3, LSM4, LTA4H, LTB, LTB4R, LY6E, LY75, LYN, LYPD3, MAF, MAFK, MAGED1, MAGEH1, MAGT1, MALT1, MAML1, MAN1A1, MANF, MAOA, MAP1B, MAP2K2, MAP2K3, MAP3K1, MAP3K12, MAP3K4, MAPK1, MAPK10, MAPK12, MAPK13, MAPK14, MAPK3, MAPK7, MAPK9, MAPKAPK2, MARCHF6, MARCHF9, MARCKSL1, MARF1, MAST2, MAT1A, MATCAP2, MATN1, MATN2, MATN4, MAX, MBD2, MBP, MC3R, MCCC1, MCL1, MCM10, MCM2, MCM4, MCM6, MCM7, MCU, MDH1, ME1, MEA1, MED4, MEIS1, MEIS2, MEST, METAP2, METTL13, METTL25, METTL8, MFNG, MGAT4C, MGP, MGST1, MGST2, MKI67, MKRN3, MLANA, MLH1, MLST8, MMP11, MMP19, MMP21, MMP25, MMS22L, MMUT, MNT, MOGS, MOXD1, MPO, MPP1, MRC1, MRPL12, MRPL15, MRPL33, MRPL35, MRPL51, MRPL52, MS4A6A, MSH2, MSH6, MSMO1, MSN, MSX1, MT-ND2, MT1A, MT1F, MT1H, MT2A, MT4, MTAP, MTMR10, MTMR6, MTOR, MUC20, MVB12B, MX1, MXD4, MYBL2, MYBPC2, MYL2, MYL4, MYLK, MYO10, MYO5C, MYO9B, MYOC, MYOF, MYOM1, MZB1, NAA10, NAA15, NADK2, NADSYN1, NANS, NAP1L4, NAPA, NBL1, NBN, NBPF10, NCAPH, NCF4, NCK1, NCK2, NCR3, NCSTN, NDC80, NDRG1, NDRG2, NDST3, NDUFA3, NDUFAF6, NDUFB1, NDUFB5, NDUFS7, NECAB3, NECAP2, NECTIN2, NECTIN3, NEFL, NEIL2, NEK2, NEU1, NEU4, NF2, NFATC2, NFE2L1, NFKB1, NFKB2, NFKBIA, NHLH2, NHP2, NHSL2, NID1, NINJ2, NIPAL3, NKAIN4, NKD2, NLK, NLRP1, NLRX1, NME1, NME6, NMI, NNAT, NOCT, NONO, NOS1, NOS2, NOTCH2, NOTCH4, NPB, NPIPB15, NPR3, NR1D1, NR1I3, NR3C2, NR4A1, NR4A3, NRAS, NRCAM, NRG2, NRP1, NRP2, NRTN, NRXN3, NSF, NSUN2, NT5C3A, NT5DC3, NT5E, NUAK1, NUCLEOLIN, NUDT1, NUMB, NUP133, NUP155, NUP205, NUP54, NUP62, NUP88, NUP98, NUSAP1, OAS2, OCEL1, OCLN, ODAM, ODC1, OGFRL1, OGG1, OGN, OPA1, OPN1LW, OPRD1, OPRM1, OPTN, OR10Z1, OR4C13, OR51F2, ORC5, OSBPL1A, OSBPL9, OTOP3, P3H2, P4HA1, P4HB, PAH, PAIP1, PAIP2B, PAK1, PAK3, PALLD, PALMD, PANK1, PAPOLA, PARM1, PARP1, PATJ, PATL1, PAX9, PBDC1, PBK, PBX1, PBX3, PCCB, PCDH7, PCDHB14, PCDHB16, PCDHGA8, PCK1, PCLAF, PCMT1, PCNA, PCSK6, PCYT2, PDCD2, PDE1B, PDE4C, PDE6B, PDE9A, PDGFB, PDGFC, PDGFRB, PDHA1, PDHX, PDLIM2, PDLIM3, PDPK1, PDPN, PDXP, PDYN, PDZK1, PDZRN3, PEBP1, PENK, PER3, PET100, PEX1, PF4, PFAS, PFKFB4, PFKP, PGLYRP1, PGM2L1, PGRMC1, PHF10, PHF20L1, PHKA1, PHYHIPL, PIAS3, PICALM, PIGK, PIGU, PIK3C3, PIK3CA, PIK3CG, PIK3R3, PIK3R5, PIN4, PINX1, PIP5K1C, PIPOX, PISD, PITPNA, PITPNB, PITX2, PKD2, PKMYT1, PKN3, PLA2G12A, PLA2G15, PLA2G1B, PLA2G4A, PLA2G4F, PLAA, PLCB1, PLCB2, PLCE1, PLCG1, PLD1, PLEKHG3, PLK1, PLOD2, PLPP2, PLSCR1, PLSCR4, PLXDC1, PLXNB1, PMAIP1, PMF1, PMP22, PNKP, PNMT, PNP, PODXL, POLD2, POLD4, POLR1E, POLR2C, POLR2D, POLR2F, POLR2H, POLR3A, POLRMT, POU2F2, POU3F2, PPA1, PPA2, PPAN, PPARA, PPARG, PPARGC1A, PPBP, PPIB, PPIC, PPIF, PPP1R14B, PPP1R17, PPP1R18, PPP1R8, PPP2CB, PPP2R1A, PPP2R2B, PPP2R5C, PPP2R5E, PPP6R3, PRC1, PRDM6, PRDX4, PRG2, PRICKLE4, PRIM1, PRKACA, PRKACB, PRKACG, PRKAG1, PRKAR1A, PRKAR1B, PRKAR2A, PRKCA, PRKCD, PRKCG, PRKD1, PRKDC, PRKG2, PRKRIP1, PRKX, PRL, PRLR, PRMT2IP, PRNP, PROCR, PROKR2, PROM1, PROS1, PRPF6, PRPF8, PRR14, PRR3, PRRG1, PRRX1, PRSS22, PRSS3, PRTG, PSEN1, PSEN2, PSG1, PSG6, PSMA4, PSMA6, PSMA8, PSMB2, PSMB4, PSMB5, PSMB7, PSMB8, PSMC1, PSMC6, PSMD10, PSMD11, PSMD12, PSMD13, PSMD2, PSMD3, PSMD7, PSMD8, PSME1, PSME2, PSRC1, PTCD1, PTCH1, PTCRA, PTGES, PTGES2, PTGIS, PTGS1, PTK2B, PTMA, PTPN2, PTPN22, PTPRA, PTPRC, PTPRH, PTPRK, PURA, PUS1, PXDN, PYCARD, PYCR1, PYGB, RAB13, RAB19, RAB1A, RAB20, RAB5C, RACGAP1, RAF1, RAG1, RAG2, RAI14, RALGAPA1, RALY, RAN, RAPSN, RARRES2, RASA3, RASD1, RASGRP3, RASL11A, RAVER2, RB1, RBBP4, RBBP5, RBM14, RBM38, RBM47, RBM8A, RBMX2, RBP1, RBP3, RBP7, RBPMS, RCAN2, RDH10, RDX, RELA, RELN, RELT, RESF1, RET, RETREG2, RETSAT, REV3L, RFC3, RFC4, RFC5, RGR, RGS2, RGS4, RHEB, RHOB, RHOBTB3, RHOF, RHOH, RHOU, RIC8B, RICTOR, RIDA, RIF1, RIMBP2, RIN2, RIPK2, RIT1, RNASE1, RNF4, ROBO1, ROCK2, ROPN1B, RPA3, RPH3AL, RPL10, RPL11, RPL13, RPL13A, RPL21, RPL23, RPL23A, RPL27A, RPL36, RPL36AL, RPL6, RPL7A, RPL9, RPLP0, RPN2, RPRD1A, RPS10, RPS11, RPS16, RPS21, RPS23, RPS27A, RPS28, RPS3, RPS6, RPS6KA2, RPS6KA3, RPS6KB2, RPS6KC1, RPS6KL1, RPS7, RPSA, RRM2, RRP12, RRP15, RSAD2, RSF1, RSU1, RTP4, RUNDC3B, RUNX1T1, RUNX3, RUVBL2, RYBP, S100A1, S100A10, S100A11, S100A13, S100A6, S100A8, S100B, S100P, S1PR1, SAC3D1, SAE1, SAP30BP, SAT2, SC5D, SCAP, SCD, SCG5, SCN3A, SCNN1A, SCTR, SCUBE2, SDC1, SDC2, SEC16A, SEC24C, SEC24D, SEH1L, SEL1L3, SEMA3E, SEMA6A, SEPTIN10, SEPTIN11, SERPINA10, SERPINA6, SERPINB2, SERPINB6, SERPINE1, SERPING1, SESN1, SFN, SFRP1, SFRP2, SFXN1, SFXN3, SFXN5, SGCD, SGCE, SGK1, SGSM3, SH2B2, SH2D3A, SH3GL1, SH3GL2, SH3GLB1, SH3PXD2A, SHB, SHC1, SHC3, SHD, SHISA2, SHMT1, SHROOM2, SIAH1, SIL1, SIVA1, SKP1, SLC12A2, SLC13A3, SLC16A10, SLC16A5, SLC19A3, SLC1A4, SLC20A1, SLC22A23, SLC22A3, SLC22A9, SLC25A14, SLC25A22, SLC25A24, SLC25A40, SLC25A44, SLC25A5, SLC25A53, SLC27A1, SLC27A5, SLC28A1, SLC28A3, SLC29A3, SLC2A1, SLC2A10, SLC2A14, SLC30A1, SLC30A3, SLC35C1, SLC35D2, SLC36A1, SLC38A1, SLC39A1, SLC39A7, SLC39A8, SLC44A4, SLC48A1, SLC4A3, SLC4A5, SLC4A7, SLC66A1, SLC6A12, SLC6A15, SLC6A8, SLC7A11, SLCO2A1, SLCO3A1, SLCO4C1, SMAD1, SMAD3, SMARCA1, SMARCA2, SMARCA5, SMARCE1, SMC2, SMC6, SMO, SMTN, SNRK, SNRNP40, SNRPA, SNRPB, SNX13, SNX2, SNX24, SOCS1, SOCS2, SOCS3, SOD1, SOD2, SOS1, SOX15, SOX17, SOX5, SOX9, SP1, SPARC, SPATA17, SPDL1, SPI1, SPINT2, SPOCK1, SPP1, SPRED2, SPRY1, SPRY2, SPTA1, SPTAN1, SPTBN1, SQSTM1, SRD5A1, SRD5A2, SREBF2, SRF, SRM, SRP72, SRSF1, SRSF2, SRSF5, SRSF8, SSR2, SSX2IP, ST3GAL1, ST3GAL6, ST6GALNAC2, ST6GALNAC5, ST8SIA4, STARD10, STARD5, STAT1, STAT2, STAT5A, STC1, STC2, STEAP1, STK17A, STK3, STMN1, STRAP, STRIP2, STRN3, STX12, STX18, STX2, STX3, SUCLG2, SUCO, SULF1, SUPT5H, SUPT7L, SYK, SYMPK, SYN3, SYP, SYT12, SYT4, TAB3, TAC1, TACC1, TAF10, TAF4B, TAF6, TAF9, TANK, TARP, TAS2R50, TASOR, TAT, TBC1D10A, TBK1, TBL1X, TBPL1, TCAF1, TCEA1, TCEA2, TCEAL1, TCF7, TCF7L2, TCIRG1, TENT2, TENT5A, TES, TFB1M, TFDP2, TFF3, TFRC, TGFA, TGFB2, TGFB3, TGFBR1, TGFBR2, TGFBR3, TGM2, THBS1, THOC1, THRB, TIA1, TICRR, TIMELESS, TIMM22, TIMM23, TIMM8A, TIMP1, TIMP3, TIPARP, TIPRL, TIRAP, TJP1, TJP2, TLE1, TLE2, TLE5, TLR1, TLR8, TLR9, TM4SF5, TMCO5A, TMEFF2, TMEM176A, TMEM243, TMEM245, TMEM40, TMEM41A, TMEM45A, TMEM97, TMPO, TMTC2, TNC, TNF, TNFAIP2, TNFAIP6, TNFRSF10C, TNFRSF13B, TNFRSF13C, TNFRSF17, TNFRSF19, TNRC6B, TNXB, TOB1, TOP1, TOP2A, TP53, TPBG, TPI1, TPM1, TPR, TPST1, TRABD, TRAF6, TRIM14, TRIM21, TRIM24, TRIM40, TRIO, TRIP13, TRNT1, TRPV2, TRUB2, TSC22D1, TSC22D3, TSEN15, TSKU, TSPAN14, TSPAN3, TSPO, TTC28, TTC5, TTK, TTLL5, TUBA1A, TUBB, TUSC3, TWIST1, TXN, TXNDC9, TXNRD1, UBA7, UBAC2, UBC, UBE2I, UBE2J1, UBE2S, UBN1, UBOX5, UBQLN4, UCP2, UGCG, UGGT2, UGP2, UGT1A1, UGT1A10, UGT1A6, UGT1A7, UGT1A9, UGT2B28, UHRF1, ULK1, UNC5A, UNC5D, USP6, UTRN, VAMP1, VAMP2, VARS1, VAT1L, VCAN, VCL, VCP, VEGFA, VEZT, VGF, VPREB3, VPS35, VPS50, VPS54, VPS72, VRK2, VWA5A, VWCE, VWF, WASF1, WDFY1, WDFY3, WDR41, WDR7, WFS1, WNT5A, WSB1, WWP1, XBP1, XCL2, XK, YARS1, YBX1, YBX3, YIPF5, YPEL5, YWHAE, YWHAQ, YWHAZ, ZAP70, ZBED4, ZBP1, ZBTB14, ZBTB21, ZBTB22, ZBTB47, ZBTB6, ZC3H12A, ZCCHC24, ZDHHC14, ZDHHC3, ZFAND4, ZFAND5, ZFC3H1, ZFHX2, ZFP36L2, ZFYVE9, ZNF23, ZNF264, ZNF280A, ZNF292, ZNF383, ZNF395, ZNF423, ZNF582, ZNF608, ZNF616, ZNF641, ZNF706, ZNF827, ZYX
